Gene lists read by software from the paper's tables and supplementary files (Rummagene). Names were converted to human gene symbols, whatever the organism studied; row order is not kept.

Genes (11): PKM HK2 NANOG SOX9 SLC2A1 LDHA ENO1 DTL ABCG2 GAPDH SOX2
Column: DataSheet1.docx-1-Name

Paper: PMC12086152
